Paper: PMC9851613
Gene lists read by software from the paper's tables and supplementary files (Rummagene). Names were converted to human gene symbols, whatever the organism studied; row order is not kept.

Column: elife-82826-fig4-figsupp1-data1.xlsx-Figure_4-figure_supplement_1-Unnamed_1
Caption: Original digital data for Figure 4—figure supplement 1
Genes (72): AKR1C1, ALDH3A1, APLN, ARNT2, BMP2, BMP4, BMP6, C5AR2, CABP4, CAMK2D, CARD11, CCN2, CHRM1, CLDN7, COL4A5, COPS9, CTSH, DISC1, EBI3, EDN2, EFNB2, EGR3, EPCAM, ETV5, F2R, FGF7, FGFR3, FGFR4, FN1, FOXF1, GAB2, GAREM1, GPR37L1, HDAC4, HEY2, HIPK2, ICOSLG, ID1, IL1RAP, ITGA1, KIF20B, LGALS9C, MAP3K5, MBD5, MFGE8, MVD, NCCRP1, NES, NMB, NOG, NR4A3, NRP2, PAX6, PID1, PLAG1, PLCE1, PRKCH, PRSS23, PTGS2, PTH1R, PTK2B, S1PR3, SERPINF2, SLC39A10, SLC7A7, STAT3, STOX1, TBX3, TGFA, TGM2, TLR4, VEGFC

Column: elife-82826-fig4-data1.xlsx-Figure_4A-Unnamed_2; elife-82826-fig4-data1.xlsx-Figure_4B-Unnamed_2
Caption: Original digital data for Figure 4
Genes (775): ABCA13, ABCA4, ABCA8, ABCC6, ABCG2, ABLIM2, ACKR3, ACSF2, ACSL1, ACSS2, ACTA2, ADAMTS16, ADAMTS5, ADAMTS6, ADAMTSL4, ADGRA2, ADGRB2, ADGRG2, ADORA1, AGA, AGFG1, AGTRAP, AHSG, AKAP9, AKR1C1, AKR1C4, ALDH1L2, ALDH3A1, ALPG, ALPI, ALPK2, AMPD3, ANK1, ANKRD1, ANKRD29, ANO7, APBB1, APCDD1, APLN, APLP1, APOBEC3C, APOL1, ARHGAP29, ARHGAP42, ARHGEF25, ARHGEF28, ARHGEF33, ARMH4, ARNT2, ARSD, ART5, ARX, ASB9, ASMTL, ATG16L1, ATL1, ATP2A3, ATP5MC3, ATP6V0E2, ATP8A1, ATP8B2, B3GNT5, B4GALNT1, B4GALT6, BAHCC1, BAIAP2L2, BCAT1, BCL2L11, BDKRB2, BEND6, BFSP1, BHLHE40, BHLHE41, BIK, BMAL2, BMF, BMP2, BMP4, BMP6, BMPR1B, BOK, BRSK1, BSN, C14orf132, C17orf113, C1QTNF2, C1orf116, C1orf167, C1orf21, C3orf18, C3orf80, C4A, C4B, C4BPA, C5AR2, C6orf132, CA11, CA13, CA5B, CABLES2, CABP4, CACNA1G, CACNA2D3, CACNB2, CACNG6, CACNG8, CAMK2D, CAMK2N1, CARD11, CARD6, CARMIL2, CASP14, CASP9, CATSPER1, CBLN2, CBR3, CCDC177, CCDC68, CCDC74B, CCDC80, CCN2, CCR10, CD163L1, CD33, CDH2, CDH8, CDK18, CDK5R2, CENPE, CEP15, CEP290, CES4A, CFAP47, CGN, CHRM1, CHRNA4, CHST2, CKMT1A, CLCN6, CLDN1, CLDN3, CLDN7, CLIP4, CNKSR1, CNN3, CNTN1, CNTNAP1, CNTNAP3B, COBLL1, COL15A1, COL16A1, COL1A1, COL25A1, COL4A5, COL5A2, COL5A3, COL9A2, COL9A3, COPS9, COPZ2, COXFA4L2, CPA4, CPM, CRABP2, CROT, CRYBG1, CSDC2, CSF2RA, CTSH, CTSS, CYBB, CYFIP2, CYP3A7, CYS1, DAB2, DAPK1, DCLK3, DDN, DEFB1, DENND1C, DENND2D, DENND6B, DGAT2, DGLUCY, DHRS2, DISC1, DISP2, DLX3, DMD, DNAAF3, DNAAF9, DNAH17, DNAH7, DNAJB2, DNAJC12, DNAJC22, DNMT3L, DOC2A, DOCK11, DOCK3, DOCK8, DOK7, DPM3, DPT, DPYD, DPYSL3, DSC2, DTX4, EBI3, EDAR, EDN2, EEA1, EEPD1, EFHD2, EFNA5, EFNB2, EGR3, EHF, ELAPOR1, ELOVL2, EMB, ENG, EOMES, EPAS1, EPCAM, EPHA10, EPHB2, ERAP1, ESF1, ETNPPL, ETV4, ETV5, EVA1A, EXPH5, F2R, F2RL1, F2RL3, F8, FAAH2, FABP3, FAM111A, FAM131C, FAM220A, FAP, FBLN5, FBN1, FBXO36, FCGRT, FCMR, FGF7, FGFR3, FGFR4, FIBCD1, FLNC, FMN1, FMOD, FN1, FOLH1, FOLR1, FOSB, FOXA3, FOXC2, FOXD1, FOXF1, FOXN4, FRK, FRMD3, FRMD4B, FRRS1, FSD1, FSTL3, FTH1, FZD10, FZD5, GAB2, GAD1, GALNT9, GALNTL6, GAREM1, GBP3, GCA, GCNT1, GCNT3, GDF15, GEM, GGACT, GGT5, GJC2, GKN2, GLCE, GLIS1, GLIS3, GNAZ, GNB1L, GNG4, GOLGA4, GPC6, GPM6B, GPR155, GPR156, GPR162, GPR173, GPR37, GPR37L1, GPRC5B, GPT, GRAMD1B, GRIK2, GRIP2, GYG2, HAP1, HAT1, HDAC4, HDAC9, HEY2, HID1, HIPK2, HKDC1, HNF1B, HNF4A, HNF4G, HOXA5, HOXB8, HOXB9, HOXD10, HOXD11, HOXD13, HOXD9, HPD, HSD17B13, HSPA2, ICA1, ICOSLG, ID1, IDH1, IFITM1, IFITM3, IGFBP1, IGFBP6, IGFBP7, IL18BP, IL1RAP, IL20RA, IL20RB, IL2RG, IL32, INAVA, INHA, IRF5, ITGA1, ITPKB, JAKMIP3, JHY, JPH1, KALRN, KANK4, KCNH2, KCNH3, KCNJ12, KCNJ2, KCNK6, KCNQ1, KIAA0319, KIAA1549L, KIAA2013, KIF20B, KIF3C, KLF12, KLF9, KLHDC7A, KLHL29, KLHL3, KLHL4, KLRG2, KPNA7, KRCC1, KRT13, KRT4, KYNU, L3MBTL4, LAMA1, LAMA4, LAMP3, LCA5, LCN2, LGALS9C, LGSN, LIMA1, LIMS2, LMO4, LMX1B, LOX, LOXL4, LPCAT2, LPL, LRATD2, LRIG1, LRMDA, LRRC20, LRRC8C, LRRCC1, LRRFIP1, LRRN2, LY6D, LYRM9, MAFB, MAG, MAGEA11, MAGEA2B, MAGEA9, MAGEB6, MAMDC2, MAMLD1, MAN1A1, MAP1A, MAP3K5, MAP7, MAPK4, MARK1, MB21D2, MBD5, MEGF9, MELTF, MFGE8, MFSD12, MID1, MMP7, MOB3B, MOB4, MOV10L1, MPZL2, MREG, MUC1, MUC13, MUC16, MUC5AC, MUCL3, MVD, MYLK3, MYO15B, MYO18A, MYO7B, MYRF, NALF1, NANOS1, NAT1, NBEAL1, NCCRP1, NDUFC2-KCTD14, NEGR1, NEK10, NELL2, NEO1, NES, NEURL2, NGFR, NHS, NIBAN1, NIPAL2, NKAIN1, NKD2, NMB, NMNAT2, NNMT, NOG, NPAS1, NPR1, NPR3, NPTX1, NPTXR, NPY1R, NPY4R, NPY4R2, NR4A2, NR4A3, NR5A2, NRGN, NRIP3, NRP2, NRXN1, NT5E, NTF4, NXF3, NXPE3, NYAP2, OASL, OLFM1, OLFML1, OLFML2B, OTUB2, OTUD7A, OTULINL, P3H2, P3H3, P4HA3, PAGE1, PALM2AKAP2, PALMD, PAPLN, PAPPA, PAQR5, PARD6B, PAX6, PCDH9, PCDHB2, PDE5A, PDE7B, PDE9A, PDGFRL, PDK1, PDZD7, PDZD8, PDZK1, PDZK1IP1, PEAR1, PECR, PELI2, PGAP1, PGAP4, PHEX, PHLDB2, PI3, PID1, PIM2, PINLYP, PIP5K1B, PITX1, PLA2G3, PLAG1, PLAUR, PLB1, PLCB1, PLCE1, PLCG2, PLCL1, PLOD2, PNKD, POF1B, POPDC3, PPM1L, PPP2R2B, PPP2R3A, PRDM1, PRG4, PRKCB, PRKCH, PRKG1, PRKG2, PRODH, PROS1, PRR5-ARHGAP8, PRRX2, PRSS16, PRSS23, PRSS56, PRTG, PSAPL1, PSD3, PSD4, PSMB9, PSORS1C1, PTGS2, PTH1R, PTK2B, PTP4A3, PTPRD, PTPRE, PTPRQ, PWP2, RAB11FIP4, RAB17, RAB20, RAB27B, RAB3IL1, RAB40B, RAB6B, RAET1G, RASGEF1C, RASSF2, RCAN2, RCN3, REEP2, REPS2, RERG, RFTN1, RFX6, RGL1, RHBDL3, RHOU, RHOV, RIF1, RIMBP3, RIMKLA, RNASEL, RND3, RNF144A, RNF144B, RNF150, RNF182, RNF39, RNF43, ROBO2, ROR1, RPL37A, RPS6KA5, RRAGD, RSPH1, RUFY3, RYR2, S100P, S1PR3, SAA1, SAMD11, SAMD4A, SAMD9, SAMD9L, SBK1, SCAMP5, SCD5, SCIN, SCN1A, SELENOP, SELENOT, SEMA3B, SERINC2, SERPINE2, SERPINF2, SERPINI1, SERTAD4, SH2D2A, SH3BGRL2, SH3BP5, SH3PXD2B, SH3YL1, SHC3, SHISAL1, SKAP2, SKIDA1, SLC12A3, SLC16A10, SLC16A5, SLC16A9, SLC1A1, SLC26A6, SLC2A12, SLC2A3, SLC38A3, SLC39A10, SLC52A3, SLC7A7, SLC7A8, SLCO1B3, SLCO3A1, SMOX, SMPDL3A, SMPDL3B, SNAI2, SNCAIP, SNED1, SOAT1, SOCS3, SORBS2, SOX6, SPATA31H1, SPINK5, SPINT2, SPNS3, SPOCD1, SPRY1, SPRY2, SRCIN1, SRRM3, SSBP2, STAC2, STARD8, STAT3, STEAP4, STK32A, STOX1, SULF2, SULT1A3, SULT4A1, SUSD5, SV2B, SYNGR3, SYNJ2, SYPL2, SYTL2, SYTL3, SYTL4, TANC2, TAPBP, TBX3, TC2N, TCIM, TDRD9, TENM3, TENT5C, TEX9, TFAP2C, TFPI, TGFA, TGM2, THSD1, TIGD1, TINAGL1, TLE4, TLE6, TLR4, TLR5, TMC7, TMCC2, TMEM121B, TMEM140, TMEM156, TMEM178B, TMEM221, TMEM229B, TMEM54, TMEM59L, TMOD2, TMT1B, TMTC1, TNFSF10, TNFSF15, TNIK, TNNT1, TNNT2, TNS1, TNS4, TP73, TRABD2B, TSPAN15, TSPAN3, TSTD1, TTC21B, TTC39A, TTLL6, TTPA, TUBA4A, TUBB4A, TWSG1, UBA7, UGT1A10, ULBP2, UPK3B, VASH1, VEGFC, VIPR2, VIT, VSIG10L2, VWF, WFDC1, WFIKKN1, WIPF1, WNT2B, WNT6, WWC3, YPEL1, ZBTB10, ZC3H12A, ZC4H2, ZDHHC1, ZEB2, ZFP3, ZFP92, ZNF22, ZNF280B, ZNF285, ZNF32, ZNF365, ZNF595, ZNF724, ZNF736, ZNF93

Column: elife-82826-fig4-data1.xlsx-Figure_4C-H-Unnamed_1
Caption: Original digital data for Figure 4
Genes (85): ADORA1, BDKRB2, BDP1, BMP2, BMP4, BMPR1B, BRF1, BRF2, CD33, CNTNAP3B, CRCP, DAB2, DHRS2, DNAJB2, DPT, EFNB2, ETV4, F2R, FABP3, FAP, FGFR3, FTH1, FZD5, GAPDH, GTF3A, GTF3C1, GTF3C2, GTF3C3, GTF3C4, GTF3C5, GTF3C6, HDAC4, HNF4A, IFITM1, IGFBP6, IGFBP7, IL20RB, ITGA1, KLF9, KRT4, LGALS9C, LIMS2, NGFR, NOG, NPR1, NPR3, P3H2, P3H3, PAX6, PDE5A, PIM2, POLR1C, POLR2E, POLR2F, POLR2H, POLR2K, POLR2L, POLR3A, POLR3B, POLR3C, POLR3D, POLR3E, POLR3F, POLR3G, POLR3H, POLR3K, PRDM1, PTGS2, PTH1R, PTK2B, RERG, SCIN, SERPINE2, SKAP2, SLC7A7, SNAI2, SPINT2, SPRY2, STAT3, TBP, TP73, VASH1, VEGFC, VIPR2, WFDC1
